Gene lists read by software from the paper's tables and supplementary files (Rummagene). Names were converted to human gene symbols, whatever the organism studied; row order is not kept.

Genes (6): ACTB, CTSB, SERPINE1, SMN1, GAPDH, FN1
Column: jcm-10-00078.nxml--Protein
Caption: used for normalization. Primary antibodies and dilutions used in the study are listed in **Table 1**  List of antibodies and dilutionsCTSBCav1AnnexinuPAuPARPAI-1GAPDHCSTCSMAFN1ACTB

Paper: PMC7795952
